Paper: PMC7035779
Source: Rummagene, which extracts columns of genes from supplementary tables. Genes are given as human symbols even where the study used another organism, and not in the table's order.

Column: 12866_2020_Article_1708.nxml--Unnamed_0
Caption: available potassium in all inoculated soil were increased to varying degrees. Among the combinations K1**4**  The effect of bacterial combination on available N/P/K content in soilC0C1C6C7C9C12C15C16C24C33C34
Genes (6): PLAC8, C9, C7, CD82, POLR3F, C6

Column: 12866_2020_1708_MOESM3_ESM.docx-1-Table_S2_Effect_of_bacterial_combination_on_plant_height_fresh_weight_and_dry_weight
Caption: of bacteria, the soluble potassium content in the supernatant of culture medium ranged from **3**  Additional file 3: Identification of bacteria and its promoting effect on plants
Genes (19): SUPT20H, C4A, PLAC8, C5, TBL1XR1, CKLF, C3, POLR3G, NUCLEOLIN, C12orf57, C9, CD82, C7, C2, MIEN1, BBS9, POLR3H, POLR3F, C6
